Source: Rummagene, which extracts columns of genes from supplementary tables. Genes are given as human symbols even where the study used another organism, and not in the table's order.

Genes (6): ADAM17 AREG CCN2 FGF7 SPP1 TNFSF10
Column: cells-11-03319.nxml--Ligand
Caption: support for SPP1, ADAM17, or CTGF differential expression on the basis of aggregate expression (**Table 3**)  Differential expression results for selected inferred ligands in the Colorado single nuclear dataset. Predicted ligands ordered based on Pearson score in the Vanderbilt dataset. Fold-change (log2) represents all IPF samples compared to controlSPP1ADAM17AREGCTGFFGF7TNFSF10

Paper: PMC9600037
